Source: Rummagene, which extracts columns of genes from supplementary tables. Genes are given as human symbols even where the study used another organism, and not in the table's order.

Genes (11): ANGPTL2, CCN4, CNP, FGF2, FGF21, FGF23, FSTL1, IL11, MIF, NRG1, VEGFA
Column: JAH3-10-e019169.nxml--Ligand
Caption: in the literature that they are involved in autocrine signaling in the myocardium (Table **3**)  Major Autocrine Pathways Playing a Role in Cardiac RemodelingAdiponectinANGPTL2ApelinCCN2/CTGFCGRPCNPFGF2FGF21FGF23FSTL1HB‐EGFIL11LeptinMIFNRG1TGFβVEGFWISP1

Genes (115): A2M, ADAM10, ADAM15, ADAM17, ADAM9, ADM, ANGPT1, ANGPT2, ANGPTL1, ANOS1, ANXA1, APOD, APOE, APP, BGN, C3, CALR, CCN1, CCN2, CD55, COL18A1, COL1A1, COL1A2, COL3A1, COL4A1, COL4A4, COL5A1, COL5A2, COL6A1, COL6A2, COL6A3, COL8A1, CTHRC1, CXCL12, CXCL8, DKK1, EDIL3, EDN1, EFEMP2, EFNA3, EFNA4, EFNB1, EFNB3, FBLN1, FBN1, FGF7, GAS6, HGF, HLA-A, HLA-B, HLA-C, HLA-E, HSPG2, IGF2, IL1B, IL6, JAG1, LAMA1, LAMA2, LAMA4, LAMA5, LAMB1, LAMB2, LAMC1, LGALS3BP, LIF, LIN7C, LRPAP1, LTBP1, LTBP3, MDK, MELTF, MFAP2, MFAP5, MFGE8, MIA, MMP1, NID1, NPPB, PAPLN, PDAP1, PDGFA, PDGFC, PDGFD, PF4, PKM, PLAT, PLAU, PLTP, PROS1, PRSS23, PSAP, PSEN1, PTDSS1, PTGS2, PTN, RTN4, SEMA3F, SEMA4B, SERPINE1, SERPINE2, SERPING1, TFPI, TGFB1, TGFB2, TGM2, THBS1, THBS2, TIMP2, TNFSF12, VCAN, VEGFA, VEGFB, VTN, VWF
Column: JAH3-10-e019169-s001.xlsx-CM-Unnamed_1
Caption: identified 257 potentially autocrine ligand‐receptor pairs in cardiomyocytes and 326 in cardiac fibroblasts (Data **S1**)  Data S1  Click here for additional data file

Genes (86): ABCA1, ACVR1, ACVRL1, ADGRE2, ADGRL4, APLP2, AXL, BCAM, CALCRL, CANX, CAV1, CD109, CD44, CD46, CD47, CD81, CDH19, CNTNAP1, DCBLD2, DDR1, EGFR, ENG, EPHA2, EPHB2, EPHB4, EPHB6, ERBB2, FGFR1, FZD6, GPC1, IFITM1, IGF2R, IL1R1, IL1RAP, IL6ST, INSR, ITGA1, ITGA3, ITGA4, ITGA5, ITGAV, ITGB1, ITGB5, JMJD6, KREMEN1, LDLR, LEPR, LIFR, LRP1, LY96, MRC2, NCSTN, NOTCH1, NOTCH3, NPR1, NPR3, NRP1, NRP2, NT5E, PDGFRA, PDGFRB, PLAUR, PLSCR4, PLXNB2, PROCR, PTPRF, PTPRS, PVR, RPSA, SCARB1, SDC2, SDC3, SDC4, SIRPA, SLC16A4, TEK, TFRC, TGFBR1, TGFBR2, TLR4, TMEM222, TNFRSF12A, TNFRSF21, TYRO3, VANGL1, VLDLR
Column: JAH3-10-e019169-s001.xlsx-CM-Unnamed_4
Caption: identified 257 potentially autocrine ligand‐receptor pairs in cardiomyocytes and 326 in cardiac fibroblasts (Data **S1**)  Data S1  Click here for additional data file

Genes (127): ADAM10, ADAM15, ADAM17, ADM, ANGPT2, ANGPTL4, ANXA1, APLN, APOE, APP, BMP2, BMP4, C1QA, CCL5, CCN1, CCN2, CD24, CD34, CGN, COL14A1, COL18A1, COL1A1, COL3A1, COL4A1, COL4A4, COL4A5, COL5A1, COL5A2, COL5A3, COL6A2, COL8A1, CTHRC1, CXCL10, CXCL12, DHH, DKK2, DLL1, DLL4, EFEMP2, EFNA1, EFNB1, EFNB2, F8, FAT4, FBN1, FN1, GDF11, GPC3, GSTP1, HBEGF, HGF, ICAM1, IGF1, IGF2, IL15, IL1RN, INHBA, INHBB, JAG1, JAG2, KITLG, LAMA2, LAMA4, LAMA5, LAMB1, LAMB2, LAMC1, LGALS3BP, LPL, LRPAP1, MDK, MFAP2, MFGE8, MFNG, MMP2, NAMPT, NID1, NID2, NPPA, NPPB, NPPC, NXPH3, PDAP1, PDGFA, PDGFB, PDGFD, PENK, PF4, PLAT, PLTP, PROS1, PRSS23, PSEN1, PTDSS1, PTN, QDPR, RARRES2, RELN, RGMA, SEMA3C, SEMA3F, SEMA4C, SEMA6D, SERPINE1, SERPINE2, SERPING1, SFRP1, SLIT2, SPP1, TF, TFPI, TGFB1, TGFB2, TGFB3, TGM2, THBS2, TIMP1, TIMP2, TIMP3, TNFSF12, TNFSF13, VCAN, VEGFA, VEGFC, VTN, VWF, WNT4
Column: JAH3-10-e019169-s001.xlsx-EC-in_vivo-Unnamed_1
Caption: identified 257 potentially autocrine ligand‐receptor pairs in cardiomyocytes and 326 in cardiac fibroblasts (Data **S1**)  Data S1  Click here for additional data file

Genes (112): ABCA1, ACKR3, ACKR5, ACVR1, ACVR1B, ACVR2A, ACVR2B, ACVRL1, APLNR, AXL, BAMBI, BCAM, BMPR2, CALCRL, CAV1, CCRL2, CD109, CD36, CD44, CD47, CD63, CD81, CD82, CD9, COL13A1, CSPG4, CXCR4, DCHS1, DDR1, DYSF, ENG, EPHA2, EPHA4, EPHB1, EPHB4, F11R, FAS, FLT1, FLT4, FZD6, GPC2, GPC4, GPIHBP1, IGF2R, IL1R1, IL2RB, IL2RG, INSR, ITGA1, ITGA2, ITGA3, ITGA5, ITGA6, ITGA7, ITGA8, ITGB1, ITGB4, JMJD6, KDR, KIT, LDLR, LRP1, LRP5, LRP6, LYVE1, NCSTN, NEO1, NOTCH1, NOTCH4, NPR1, NPR2, NPR3, NRP1, NRP2, NRXN2, OGFR, PDGFRA, PDGFRB, PLSCR4, PLXNB2, PLXND1, PROCR, PTCH1, PTPRB, PTPRF, PVR, RAMP2, RPSA, S1PR1, SCARB1, SDC1, SDC2, SDC3, SDC4, SELE, SELP, SIRPA, SORT1, ST14, TEK, TFRC, TGFBR2, TGFBR3, THBD, TIE1, TMEM222, TNFRSF12A, TNFRSF1A, TNFRSF25, TRAF2, TYRO3, VANGL1
Column: JAH3-10-e019169-s001.xlsx-EC-in_vivo-Unnamed_4
Caption: identified 257 potentially autocrine ligand‐receptor pairs in cardiomyocytes and 326 in cardiac fibroblasts (Data **S1**)  Data S1  Click here for additional data file

Genes (110): ADAM10, ADAM15, ADAM17, ADAM23, ADAM9, ADM, ANGPT2, ANGPTL2, ANGPTL4, ANXA1, APP, B2M, BDNF, BGN, BMP2, BMP4, BMP6, BST1, CALR, CCN1, CCN2, CLEC11A, COL18A1, COL4A1, COL4A2, COL4A5, COL5A1, COL5A2, COL6A1, COL8A1, CTHRC1, DKK1, EFEMP2, EFNA1, EFNA5, EFNB1, EFNB2, FAT4, FBN1, FGF5, FN1, GAS6, GDF11, GDF7, GPI, HBEGF, HLA-A, HLA-B, HLA-C, HMGB1, HSPG2, ICAM1, IGF1, IGFBP4, INHBA, JAG1, JAG2, KITLG, LAMA4, LAMA5, LAMB1, LAMB2, LAMC1, LIN7C, LRPAP1, LTB, LTBP1, LTBP3, MDK, MFGE8, MFNG, MMP1, NAMPT, NID1, NID2, NRG1, PDGFB, PDGFC, PGF, PKM, PLAU, PLTP, PSAP, PSEN1, PTDSS1, PTGS2, QDPR, RGMB, RSPO3, RTN4, SEMA3D, SEMA3F, SEMA3G, SERPINE1, SLIT2, TFPI, TGFB1, TGFB2, TGM2, THBS1, TIMP1, TIMP2, TNFSF10, TNFSF12, TNFSF15, VCAM1, VCAN, VEGFA, VEGFB, VWF
Column: JAH3-10-e019169-s001.xlsx-EC-in_vitro-Unnamed_1
Caption: identified 257 potentially autocrine ligand‐receptor pairs in cardiomyocytes and 326 in cardiac fibroblasts (Data **S1**)  Data S1  Click here for additional data file

Genes (97): ABCA1, ACVR1, ACVR1B, ACVRL1, AMFR, APLP2, AXL, BMPR2, CALCRL, CANX, CAV1, CD109, CD40, CD44, CD47, CD63, CD82, CD9, CD93, CNTNAP1, COL13A1, CXCR4, DCHS1, DDR1, DYSF, ENG, EPHA2, EPHA4, EPHB1, EPHB2, EPHB4, FGFR1, FLT1, FZD6, FZD8, GPC1, IGF1R, IGF2R, INSR, ITGA2, ITGA3, ITGA4, ITGA5, ITGA6, ITGAV, ITGB1, ITGB3, ITGB5, JMJD6, KDR, KIT, LDLR, LRP6, LRP8, LTBR, LY96, MERTK, MRC2, NCSTN, NOTCH1, NOTCH2, NOTCH4, NRP1, NRP2, NT5E, PECAM1, PLAUR, PLSCR4, PLXNA1, PLXNA3, PTPRB, PTPRF, ROBO4, RPSA, S1PR1, SCARB1, SCARF1, SDC3, SDC4, SIRPA, SLC45A3, SORT1, TEK, TFRC, TGFBR1, TGFBR2, THBD, TIE1, TLR4, TNFRSF10A, TNFRSF10B, TNFRSF10D, TNFRSF12A, TNFRSF1A, TNFRSF21, TNFRSF25, TYRO3
Column: JAH3-10-e019169-s001.xlsx-EC-in_vitro-Unnamed_4
Caption: identified 257 potentially autocrine ligand‐receptor pairs in cardiomyocytes and 326 in cardiac fibroblasts (Data **S1**)  Data S1  Click here for additional data file

Genes (138): A2M, ADAM10, ADAM12, ADAM15, ADAM17, ADAM9, ADM, ADM2, AFDN, ANGPT1, ANGPT2, ANGPTL2, ANGPTL4, ANXA1, APOD, APOE, APP, BDNF, BMP4, BMP6, BST1, C3, CALR, CCN1, CCN2, CD14, CD55, COL18A1, COL1A1, COL1A2, COL3A1, COL4A1, COL5A1, COL5A2, COL6A1, COL6A2, COL6A3, COL8A1, CTHRC1, CXCL12, CXCL8, DKK1, EDIL3, EDN1, EFEMP2, EFNA3, EFNA4, EFNB1, FBLN2, FBN1, FGF7, FN1, FST, GAS6, GDF6, GPI, GREM1, HAS2, HBEGF, HGF, HLA-A, HLA-B, HLA-C, HMGB1, HSPG2, ICAM1, IGF2, IL1A, IL1B, IL6, INHBA, JAG1, LAMA2, LAMA4, LAMA5, LAMB1, LAMB2, LAMC1, LGALS3BP, LIF, LIN7C, LRPAP1, LTBP1, LTBP3, MDK, MELTF, MFAP2, MFAP5, MFGE8, MIA, MMP1, MMP2, NGF, NID1, NPPB, PDAP1, PDGFA, PDGFB, PDGFC, PDGFD, PENK, PGF, PKM, PLAT, PLAU, PLTP, PROS1, PRSS23, PSAP, PSEN1, PTDSS1, PTGS2, PTN, QDPR, RGMB, SEMA3C, SEMA3D, SEMA3F, SEMA4B, SEMA7A, SERPINE1, SERPINE2, SERPING1, SFRP1, TFPI, TGFB1, TGFB2, TGM2, THBS1, THBS2, TIMP1, TIMP2, TIMP3, TNC, VCAN, VEGFA, VEGFB, VEGFC
Column: JAH3-10-e019169-s001.xlsx-Fibro-Unnamed_1
Caption: identified 257 potentially autocrine ligand‐receptor pairs in cardiomyocytes and 326 in cardiac fibroblasts (Data **S1**)  Data S1  Click here for additional data file

Genes (109): ABCA1, ACKR3, ACVR1, ACVR1B, ACVR2A, ACVRL1, ADGRL4, AMFR, APLP2, AXL, BAMBI, BCAM, BEX3, BMPR2, CALCRL, CANX, CAV1, CD109, CD44, CD46, CD47, CD63, CD81, CD82, CD9, CDH19, CXCR4, DCBLD2, DDR1, DYSF, EGFR, ENG, EPHA2, EPHA5, EPHB2, EPHB4, ERBB2, F11R, F3, FGFR1, FZD2, FZD6, GPC1, HMMR, IFITM1, IGF1R, IGF2R, IL1R1, IL1RAP, IL6ST, ITGA1, ITGA11, ITGA2, ITGA3, ITGA4, ITGA5, ITGA6, ITGAV, ITGB1, ITGB3, ITGB5, JMJD6, KDR, KIDINS220, LDLR, LEPR, LIFR, LRP1, LRP5, LRP6, MRC2, NCSTN, NECTIN2, NECTIN3, NOTCH1, NOTCH3, NPR1, NPR3, NRP1, NRP2, NT5E, OGFR, PDGFRA, PDGFRB, PLAUR, PLSCR4, PLXNA3, PLXNB2, PLXND1, PTPRF, PTPRS, RPSA, S1PR1, SCARB1, SDC2, SDC3, SDC4, SIRPA, SORT1, TEK, TFRC, TGFBR1, TGFBR2, THBD, TIE1, TMEM222, TNFRSF21, VANGL1, VLDLR
Column: JAH3-10-e019169-s001.xlsx-Fibro-Unnamed_4
Caption: identified 257 potentially autocrine ligand‐receptor pairs in cardiomyocytes and 326 in cardiac fibroblasts (Data **S1**)  Data S1  Click here for additional data file

Paper: PMC7955414
